Source: Rummagene, which extracts columns of genes from supplementary tables. Genes are given as human symbols even where the study used another organism, and not in the table's order.

Genes (1387): MRTO4, LIN9, SKP2, DONSON, SHCBP1, GPR62, SLC37A2, AMOTL1, ACKR4, MCOLN2, EXO1, GOLGA8Q, PRIM1, RASL11B, OBI1, RARRES2, SH2D5, TBXA2R, RND2, IL32, GOLGA6L4, ERG, IVL, PIMREG, F12, SLC9B2, HBQ1, EMILIN3, ARHGDIG, GLA, NCCRP1, IGSF6, SLC7A1, ADCY3, RELT, SMIM45, B4GALT6, STC1, RGS16, TNR, SCN5A, HEPHL1, E2F7, TAFA2, TONSL, IL37, IFITM10, TRABD2A, SSTR5, LGR6, ZNF552, GNAZ, CACNA1C, NLE1, CFAP251, HS3ST6, DYSF, RNASE10, HNMT, HVCN1, IFNLR1, NAV1, MTHFD2, TIPIN, TMEM74B, RFESD, C5AR2, PRR11, ITM2A, NLRC4, KPNA2, RUNX2, DMBX1, C2CD4C, CYP2S1, TLX1, MNS1, TRIM47, B9D2, LIG1, RNF32, EZH2, RLN2, KRT6A, RDH5, IGSF23, ADAM12, CA2, HJURP, DDX11, LRRC34, CFAP57, KCNF1, ANO1, SAPCD1, SAP30, XBP1, KCNU1, FLNA, CYP3A5, ACP5, USP6, SLC23A1, POLD1, AZU1, ZNF519, RNF223, AGAP5, KLHL4, PSRC1, ZNF93, NRIP1, ITGB3BP, POLA1, ADAMTS15, CDRT15, KRT16, EPSTI1, TFF1, NT5DC4, PPIL6, ADAM23, FGFBP1, SLC29A1, SLC4A10, MCM2, TGM2, RAMP1, CENPH, DOK1, C3orf49, FOXM1, FANCA, CPAP, ACTG2, PTGDR2, GCKR, ROR1, HIGD1B, TRABD2B, TK1, TBX15, LOXL3, KIF23, NHERF1, PDCD2L, COL4A2, XRCC4, LURAP1, IQGAP3, ZNF532, C21orf58, SLC12A8, FBXL13, E2F2, CDK1, TLCD3B, IFI30, SLC16A10, RAB30, SLC29A3, SGPP2, KRT15, MAFB, SLC6A14, ERICH2, FRMPD1, F7, HEY2, IL36RN, KIF20A, HOXC5, CCNB2, MROH5, RBL1, CNTRL, MUC6, SHISA7, ENTPD3, HSD17B6, CENPU, TTLL10, HROB, ASNS, KCNJ4, CEP290, ANKRD36B, FANCI, SERPINE3, TG, SCUBE2, GNG13, SEMA5B, ESPL1, TRIM71, MERTK, ITIH3, FSTL4, ADAMTSL5, NRXN3, NEURL3, DUSP5, CD248, AZGP1, GRAMD2A, CLYBL, SNCG, SYCP2L, RHOBTB1, PLCE1, RMI1, CFAP69, VWA5A, ARL4D, FILIP1L, POLR1E, PKMYT1, TMSB15B, PVALEF, AOX1, MICAL2, MDGA1, JAM3, DBF4B, MPIG6B, SASS6, HLA-DQA1, RAB37, DIAPH3, PSAT1, DRAXIN, GALM, PTPRM, SDS, POLE2, CYB5R2, MIS18A, EIF3CL, CENPN, CRYGS, DPYSL4, PGLYRP2, ACTA1, DEPDC1B, TAGLN2, POLE4, ASTL, RAD54L, FGF1, MYC, MORN3, ARMC12, C1QL4, CHAF1A, KIF26B, CENPQ, IGFBP6, PRSS12, POLR1H, EME1, TNNI2, PKP1, KRT23, E2F1, MUC5AC, CFAP206, MREG, CNBD2, SIM1, GPR20, OLFML3, PRUNE2, SMC2, ZWILCH, SYTL4, GJB2, ECT2L, SERPINB8, ERN2, BRCA1, ESYT3, KCNH2, TSGA13, CYP4F8, MTHFD1L, PRSS16, PCDHB3, ZNF775, DNM3, TLL2, RUMY2, TMEM237, COL13A1, ACKR2, CFAP157, SERHL2, TYMS, TUBA1C, JAK3, BCO1, NUP62CL, WDHD1, NOS1AP, FBXO5, XKRX, PRIM2, KIF15, JAK2, BAG1, SHC4, SYTL5, VRK1, SUV39H1, CGB7, ICOSLG, NASP, PGK2, UNG, ADCY10, KCNN1, ANKRD2, FEN1, POLR2J2, SAAL1, DRD4, SUV39H2, NRAP, NCAPG2, GAPDHS, PNLDC1, ZCCHC18, GALNT16, NIM1K, PTTG1, H2AC21, SPATA46, IGF1R, ASPM, PCNA, KRT1, CEP128, SYT2, POC1A, NCAPH, FIGNL1, SYT12, NEMP2, EFCAB10, HES2, C22orf15, LRRCC1, CREB3L1, PSIP1, QTRT2, TMEM61, SYDE1, TCOF1, CPSF4L, CTSC, GPR156, CCNF, HYLS1, AMZ1, ZNF703, MCM4, KIRREL2, RFC4, CBX5, LEMD1, KCNG2, RBP7, PAQR4, DUSP9, NES, REXO5, TIMP4, NOP16, MICB, MPPED2, PHETA2, TCHHL1, PIH1D2, AMBP, ZNF726, SLC9A4, ANKRD63, KCNK5, INPP5D, ENOX1, CISH, FADS2, ASCL5, ARHGDIB, ESCO2, KIF11, TEX14, GAS2L3, NEIL3, KIF18A, PCDHGA10, MCM8, SCT, MKI67, FOXJ1, ENO4, GCOM1, UBASH3A, SMO, SEMA3B, PADI1, RPGRIP1L, TEDC2, DNA2, NAALAD2, RADIL, TCF19, TOP2A, CIT, NEURL1, SLC2A5, PSPH, COL26A1, NINJ2, MYBL2, PLA2G2A, DZIP1L, KLHDC7B, NUF2, HSPB6, H2AC4, SPAG8, ZGLP1, CDC42EP1, KIF26A, DNMT1, GPR137C, TACC3, NCKAP5, NRROS, NRGN, CACNA1B, MYCBPAP, SULT1A3, SEC14L2, PCDH19, ATAD2, MIOX, PHF24, GPR87, CDCA3, DIRAS3, PABPC4L, F2R, SLC25A21, HLA-DQB1, ADH7, ADAMTS4, SEMA4G, CEP57L1, CBLC, NR5A2, PIM1, KCNK3, APOBEC3C, PLAAT4, DSN1, THSD4, GINS3, GPR135, C1orf226, CNTF, TMEM91, DDC, ZNF671, CCDC88A, CCDC18, THUMPD2, AQP6, MCM6, NRG3, MMS22L, SLC16A9, NRK, HSFX1, SNX20, DNAI7, PCLAF, DRC12, HGD, MGP, NPR3, SERPINF2, SIGMAR1, NDUFA7, ZNF573, TUBB, CATSPERD, COL4A6, TPD52L1, CDC25A, OVOL3, SLC25A25, CFB, CCDC74B, CCDC138, ZNF85, STARD10, TAS2R20, TFR2, BIRC7, CDC7, FADS1, SPINK1, MYLK4, ZNF430, CENPW, MAD2L1, GLB1L2, CABP7, ELOVL2, FGF2, DMC1, TRAIP, TVP23A, TNFRSF13C, C2orf81, SOD3, NR2C2AP, PLEKHH2, EPS8L3, HSPB8, MCAM, ACP4, NTRK3, CDK2, BACH2, LMAN1L, ADA, GLIPR1, ROBO3, CDC45, CDH22, CDKL1, RET, CFAP53, ERFE, CEP72, SUSD5, DRP2, POLE, RAB36, SYNDIG1, FBN3, C6orf141, TENM4, XRCC2, KIF25, XRCC3, RMI2, ORC1, KIF5A, NANOS3, KCNMB1, PFKFB3, RPP21, LRRC32, KIF18B, ALPP, CENPI, CRB2, BARD1, BRINP2, AURKA, GINS1, DYRK3, C17orf67, CDCA4, B3GNT7, ABCB1, E2F8, BDNF, H2BC9, SERPINA1, CLIC2, NMU, LOXL4, RFC2, KIF12, MCM10, FBXW10, PPP1R14D, EXOC3L4, RRM2, ZBP1, SLC38A3, MTBP, SHROOM4, ABHD1, CA12, CCNE2, MASTL, USP50, GRIP2, KCNC1, POLQ, ERCC6L, PGBDF, KNTC1, RGS5, CD274, THSD1, CACNG1, ANLN, CELF4, TTLL6, PCDHGB6, RAD9B, JSRP1, GCHFR, CD22, GRIK3, DEFB131B, TMA16, AMT, ALOXE3, ITGA11, ARHGEF19, BCL2L14, TBR1, ARHGEF28, FAM151A, STRIP2, AURKB, HOXC4, MBOAT1, GOLGA8J, RGPD1, UCP3, AFF3, PUS1, RASGRP1, ATAD5, TROAP, AREG, CBFA2T3, HPRT1, TEX30, MCM3, MYBL1, POPDC3, LSM5, IFRD2, WNT8B, POLD2, PLIN1, SPDL1, JCAD, SAMD15, KIF2C, NCBP2L, CDH26, SIGLEC10, DMRT2, PGBD5, RAB3B, FREM2, OR1Q1, ITGB8, CPNE7, TLR3, GJB4, CDC20, HAL, ANGPT2, GINS2, NEK2, PRSS23, NUSAP1, FLT4, TSPAN32, RAD51AP1, CFAP46, ABCA12, CCN5, CKLF-CMTM1, DAPK2, TUBB8B, KIF22, SECTM1, FKBP5, HCN4, GSTM5, HAS3, SLC7A5, VWDE, BPIFB1, HOXB9, KIFC1, C11orf42, F8A3, DRC8, KIF14, CIP2A, HASPIN, MUCL1, CCDC74A, TP53TG5, TMPRSS3, LRRN4CL, CNDP1, NPIPB8, CKAP2L, TMPO, NTSR2, SHLD3, FOXD4L4, PRELID2, UBE2T, KLHL32, GSG1L, MSANTD1, JPT1, SPATA12, ORC6, AKNA, TMEM201, SGO2, ASCL1, WDR87, CDKN2C, FOXI1, MUC5B, CARD6, NEFH, POLD3, H2BC11, TSACC, GFRA1, BRCA2, RHCE, TAS2R31, MAP3K15, SPOCD1, SLC5A5, MYLK2, SMCO2, HOXC12, TUBAL3, PCDHGB4, ATF3, IMPG2, IGFBP4, CHAF1B, TTLL13, MUC12, PPIF, PDSS1, SHH, MPP2, TUBA1B, CLDND2, RNASEH2A, OTOR, PARM1, PHF19, KIF4A, MCM7, ARHGAP33, ACACB, ZNF541, WDR76, SYPL2, ADGRL3, DNAH6, GPR68, TAS2R4, IL2RB, FANCM, IL7, CORO2B, SMTNL1, RARA, FBXO43, PRC1, ANP32E, SPC25, EGR3, PRRT4, SDK2, H3C7, KLHDC7A, LMNB1, CACNG4, RTKN2, B3GAT2, H2AC20, ACOT1, CELSR2, LY6D, PAX5, DNAJC5G, KRTAP5-7, RSPH9, NWD1, PPP1R27, TRIP13, PAH, PCP4, CRAT, ECT2, VIM, ISOC1, LRRC3, IER3, CCDC144A, PLK5, SMIM10L2B, VSIG2, NXPH3, DNAH2, SEMA6A, SLC16A1, TICRR, PLIN5, ELOVL5, CHAC2, LHFPL6, LYZL2, SLC16A3, MYO7A, APOL6, NOTCH2NLA, PRTFDC1, SLFNL1, ZGRF1, PIF1, HOXA11, ARHGAP11A, ADGRF1, SNAI1, SOWAHA, SMOC2, ANOS1, CHEK1, RFWD3, CTHRC1, CLEC3B, ASIC4, ZNF257, NEURL1B, HEG1, FAM161A, GZMM, C11orf98, H2AZ1, C18orf54, PRDM9, POLA2, ZNF454, FAM90A1, NUP35, IGFBP5, CFAP20DC, LEFTY1, CD44, TTK, EFCAB12, HAUS7, GEN1, GPAT2, SBSN, YWHAH, SMC1B, SPAG5, PCDHGB7, RDH12, FANCD2, DMGDH, ANKRD45, MEIOB, HOXA1, PLA2G10, CCDC39, SULT1A4, SPATA17, SUSD3, ZNF367, EFCAB8, CYP4F12, PCBD2, LRRD1, SLC36A4, ZWINT, SCIN, HKDC1, RGS20, RBM24, KCNK15, CEP55, LUM, CXCL12, UNC13A, DTYMK, PDE6G, SPIN2A, BUB1, C5, BRIP1, FLNB, SMTNL2, EEF1E1, ME2, SULF1, RIBC1, SCML2, CDKN3, SEMA6B, NUGGC, BOLL, ADGRG3, CAV1, FRMD3, KLF4, TNS1, SLC47A2, SYT8, FJX1, ATP1A2, H2AX, ARHGAP9, BPIFA2, CDC25C, AMTN, CPAMD8, FHAD1, ITGA2B, SKA1, TPX2, CTTNBP2, GASK1B, P2RY2, TBC1D28, C7orf25, KRT13, MTUS2, PPM1K, LRG1, AGBL3, ZAP70, PEX5L, DSCAM, OLFM1, CENPM, PLK1, CCL17, RPA3, RCN3, C4orf46, CASP4, ARHGEF39, PRODH, IL18, TERT, STC2, DUSP2, FKBP7, CLDN5, DDIAS, PRKG2, ADGRB2, CHTF18, SPC24, KNL1, HMCN2, SIRPA, ADRA2B, CTPS1, KIF24, TFAP4, CYP4F22, FAAP24, CDKN1C, RACGAP1, NPIPB9, LCTL, ACOT6, ADCY1, PGR, KLHL23, TSPEAR, CKS1B, NNAT, HLA-DRB5, NRG4, CCDC148, PVALB, GPR132, WNT4, MYZAP, FRMPD3, FAM216A, RGS14, MAPK4, BEST2, ZNF732, LRFN2, SLC26A2, HIVEP3, ASF1B, DLGAP5, HSPB9, TGFB1I1, PALD1, RIBC2, COPS9, NGEF, CAPN8, RIPOR2, KATNAL1, VSTM5, CDT1, DNAAF10, CENPE, GALR3, PBX4, FANCB, C22orf23, TOP3B, CASQ2, NDC80, CELA2B, UBE2C, ZNF154, PHGDH, MTFR2, NBPF1, SYBU, BLM, AGRP, CFAP418, LRR1, FSD2, WDR90, GBX2, TPRG1, MESP1, KANTR, ZNF829, SLC14A1, PLAAT3, SLC1A2, PLEKHG4B, NRM, TNNI3, NUDT1, NUP107, KIAA1549L, CSMD3, H3C12, TMEM217, ASRGL1, RERGL, LRRC43, CDKL2, CEP152, GTSE1, FAM111B, MND1, STIMATE-MUSTN1, FHDC1, BRME1, TH, ZCWPW2, UGT1A5, HTRA4, CAP2, ZNF564, UGT2B15, CCDC150, YBX2, LEAP2, NEMP1, RAD18, DLK1, HINT2, ATP6V1C2, SGK1, PLK4, BYSL, SLC38A5, NCAPG, LKAAEAR1, RGMA, FSIP1, UNC5A, SNORC, H3-5, UGT2B17, BIRC5, ZNF488, PDCD1LG2, SOX15, CCNA2, DTL, IFT25, ACYP1, APBB1, TSKU, COL27A1, PPFIA4, KIF20B, FAIM2, C17orf107, PKNOX2, MSL3B, CACNA2D4, COL6A3, PDE2A, PBK, RSPH10B2, RIMS4, RPL36A, ZNF230, IKBKE, MYRIP, IGFLR1, LRRC17, PLCXD2, HELLS, RASSF1, MELK, INCENP, DEMA1, NUTM2B, ACER3, BARX1, SLC35G6, XK, ACAT2, SIK1, GPR19, HMMR, PLEKHO1, PSAPL1, CCZ1B, BUB1B, PSD2, RASGRF1, CALB1, C19orf18, CCNI2, COX6B2, OIP5, JAM2, IL4I1, SPTBN5, CENPA, PSMC3IP, ZNF513, BACC1, LOC102724560, ZNF730, HERC6, PLD4, DSCC1, APLF, KTI12, FASTKD2, CENPO, SH3RF2, FAM156A, PKN3, HMCN1, HIGD2B, FCMR, CCNB1, REG4, REEP4, CENPK, KLK6, PKHD1, MRPL23, B3GNT3, ZFPM2, CLSPN, CORT, RUVBL1, PNPLA3, IL34, CENPS, NAV3, MYO7B, CHEK2, CCND1, LOC102724594, ANXA9, ULBP1, SACK1F, IL16, LDLRAD2, CARD19, SLC35G2, SLC39A6, MOCOS, C12orf75, C1QTNF6, DEPDC1, HLA-DRB1, TLE4, NKAIN4, PLB1, ITGAL, H2AC12, ASGR1, DOK7, SLC2A1, PCDHA6, TMEM229B, AQP7, VWF, RFC3, ITIH6, DDX60L, STARD13, LAPTM5, ATP10B, PEG10, NEDD1, ASB18, CTSD, NBL1, RBM44, NKX2-3, TMIGD2, TNFRSF18, NPY1R, KNSTRN, CTNNA3, CCL26, TNS4, CDCA5, PMAIP1, PUS7, SIGLEC15, TBX1, MAGED4, GNB3, CMSS1, POLR3G, GPR61, SACK1D, KRT8, TMPRSS11E, TIMELESS, HAUS8, RAPGEFL1, HMGB2, TP53TG3, TFF3, CEP78, AUNIP, FAM167B, RUMY1, P4HA3, PKD2L2, DHFR, NOD2, CYB5D1, FOXN1, CNTLN, ARID5A, RASGRP4, CDCA2, TSPAN7, MYB, OTOA, AKAP12, SERPINA3, PHACTR3, NCAM1, MCM5, PODXL2, H4C14, HAPLN2, GMNN, TESC, FAM86B1, FAM178B, PRIMA1, HAUS1, ZNF695, MTFP1, SLC6A17, HIRIP3, DENND2A, HLA-DRA, RPL39L, TTF2, IQCK, KRT3, LRRC8C, SLFN5, EFCAB6, UBE2S, SPEG, VAX1, FGD3, CDCA8, AKAP19, CEACAM16, RUBCNL, TACR1, CDC6, NLRP6, ZNF670, FMN1, CFAP73, NDC1, MZT1, KCNH8, SLC17A9, GAL, STMN1, WIPF1, ARC, STIL, RRM1, FGF22, LAMA3, TGM1, TET1, RECQL4, TXK, BANK1, ADORA2A, SGO1, GATA1, IFITM5, ABAT, MAP3K20, IMPA2, RANBP1, SKA3, GGH, PKIB, CXXC4, MMP28, P2RX6, GPATCH4, UBASH3B, DDB2, TBC1D3G, SSC5D, KRT19, WDR62, TMEM270, GINS4, PCDHGA7, TMEM255B, CCR3, CENPF, COXFA4L2, NBPF4, CCDC33, NBPF6, ADAMTS19, HPD, RASGEF1C, CDCA7, GREB1, KCTD16, TWNK, CCDC85A, BAG2, CCDC34, RERG, CIMIP2B, UHRF1, NOVA2, ADD3, KRTAP5-10, CTSZ, CPNE5, TLR2, KRTDAP, FOXO3B, GPR3
Column: mmc6.xlsx-Overlap_MCF7_DDGs_and_CREBi-LTED_Crebi_downregulated_genes; mmc6.xlsx-Overlap_DDGs_adn_CREBi-LTED_Crebi_downregulated_genes; mmc6.xlsx-CREBi_downregulated_DDGs-LTED_Crebi_downregulated_genes; mmc9.xlsx-Sheet1-LTED_Crebi_downregulated_genes; mmc9.xlsx-Sheet1-LTED_Crebi_downregulated_genes_1; and 1 more

Genes (1144): PTPRB, BIVM, DST, RBP7, VWF, PLIN4, NOTCH3, LIMCH1, SLC25A37, CAMK2N1, EGR3, CLCA2, VCAN, ACSL5, LEP, CAVIN3, FGFR1, GUCY1A2, HBEGF, TGFB1I1, GNG12, COL3A1, EGFLAM, NRN1, PRRX1, PLEKHG1, OLFML1, MPZL2, PCDHGA7, PRNP, GIMAP1-GIMAP5, GIMAP1, CNN2, KCNAB1, FAM171A1, CD19, PDGFD, VIM, STN1, SYNE1, SOD3, NTN4, MRAS, COL5A1, MATN2, GNAI1, FAXDC2, PTPRG, LHX6, AASS, GAS6, ISL1, NDP, LGR4, RASIP1, CIDEC, CHST2, SLC41A2, NR4A3, COX7A1, PROS1, SAV1, NDEL1, LY75-CD302, FERMT2, SASH1, ADH1A, NCAM1, MEF2C, PPP1R1A, GNAI2, EXOC6, TMEM119, GAPDH, ADD3, MEIS2, CCL2, ZNF503, DPP4, EMCN, APBA1, NR4A2, SAA1, SERPING1, CD93, BTG2, CCDC69, COLEC12, ADAMTS1, ALDOC, FST, ZNF385D, PDGFRB, CLIC4, FGF9, GIMAP7, DMD, NECTIN3, GAS7, RNF125, PAM, NR4A1, TAT, RASD1, FAM43A, ZFP36, SSPN, MID1, SECISBP2L, SOD2, EPYC, HSPB6, ADAMTS9, SEMA3D, PRKD3, NR2F2, OTUD1, FDCSP, CCL14, ARHGEF10, HRNR, HAUS7, TPSD1, DOCK9, ANGPT2, ARHGAP10, ALPL, NXN, PCDHGB3, ATF3, STAMBPL1, SYNE3, ADGRL2, GADD45B, LARP6, BMPER, LPAR1, RAPGEF3, GIPC2, RSPO3, STEAP4, DDR2, COL1A1, PLA2G2A, C2CD4B, PCDH18, OLFM4, ZCCHC24, PLPP3, NFIA, LAMA2, WIPF1, IL6, CFH, SPRY1, LIMA1, NSG1, RRAGD, NUAK1, KLF8, ZNF35, ACSL1, PDZRN3, NDN, SKI, KCNC3, CDC42BPA, HAND2, OR2A7, A1CF, RFTN2, FABP5, TRIM38, XG, RELN, TCEAL7, TIMP2, CSRNP1, DEPP1, ROPN1, PARVA, ZNF827, KIF1C, TXNIP, RUSC2, CEBPD, GRAMD2B, CLDN11, ZEB2, PAMR1, INS-IGF2, BPIFB2, DPYSL3, PDE1A, FILIP1L, MAP3K20, GLYAT, TENM2, COL6A3, CD69, ABCA6, COL17A1, ALDH1A3, TEF, IRAK3, LYVE1, KLF11, CASQ2, COL9A2, TNFRSF1B, TF, OSR1, LDB2, DIAPH2, CPA3, ROBO1, ECM2, ENG, CDH2, FOS, FOXN2, TMEM130, CAV1, COL6A2, MAP1A, NBL1, NDRG2, CALCRL, SERPINF1, THRSP, SYT11, RNF150, SEMA3A, PPP1R12B, ADAMTS5, SELENOP, PLCXD3, ICAM2, KRT17, FMOD, CNN3, RGS5, SLC2A5, DIPK1C, TNFRSF1A, NDNF, MGARP, KCNT2, FYN, MYCT1, TEK, MITF, RHOU, UBE2E2, FLNC, TCEAL9, IGF2BP2, ITGA8, LRIG3, FGFBP1, AK5, GPR146, RNF217, AKR1C2, ITGB6, TMEM47, PDGFRL, PCOLCE2, KDM7A, PCDHGA4, RORB, CRIM1, FGD5, CPED1, TUBB2B, PDGFA, PIP, BNC2, GRK5, ANKS6, SORBS3, FGF13, CUTC, PLEKHF1, SH3D19, RHOJ, PLPP1, TSC22D3, TSHZ3, ASPN, SOCS3, KLHL24, ZBTB20, SMCO4, SFRP4, PDGFRA, PCDHGA1, OLFML3, GUCY1B1, DNM3, FAM149A, CPS1, RASA3, FZD7, CP, TRAF4, SNAI2, APOD, VASN, ARHGEF15, PIP5K1B, C1QTNF7, EPS15, BTG1, LOXL4, CLU, ANGPTL2, PCDHGB7, MAFB, CYP4Z1, IGDCC4, NAMPT, FLI1, RNF144A, CACNA2D3, UACA, GABRP, ARRDC4, SGK1, ATP8B2, IGF2, CA4, FAM90A10, PARM1, TWIST1, THBS2, MCTP1, SCGB2A2, CAVIN1, ZFP36L2, MBD6, NEXN, PXDC1, ENPEP, NAALADL1, GPAT3, CCDC178, CES1, SEMA6A, CREB3L3, NABP1, ANTXR2, DPYSL2, LONRF1, CFD, ARHGAP31, COMP, CALB2, CBR1, MN1, CHI3L1, PLS3, ITIH5, KCNRG, PLEKHA2, PYHIN1, SLFN11, PPIC, MYH3, POGLUT3, GARRE1, APLNR, SH3PXD2A, ITGA9, RGS2, DACT3, FREM1, RPRML, PRKD1, INTS6L, MFAP4, PLSCR4, ACKR1, SYDE1, PCDHGB6, CYP7B1, HHEX, TSPAN4, ABCG2, PLEKHS1, SH3PXD2B, CDO1, ASGR1, PEAK1, QKI, FGL2, GGT5, ZNF106, GXYLT2, THRB, KLF6, TGFBR3, LIX1L, SPINK8, SFRP2, PCDHGA3, EFEMP1, IGSF23, HERC2, ACTN1, THY1, IGFBP3, JAK1, GPAM, RGS16, DOCK11, DUSP6, ITGA1, SNTB2, PCDHGA9, TRARG1, BEND6, PTGER3, SSX1, ARL4A, ARID5B, MOCS1, MYO18A, INPP1, TAGLN, HABP4, UTRN, GPC3, PALM2AKAP2, AKAP12, GSTP1, GIMAP4, FHL5, ITGA6, SLIT3, ABI3BP, PTGS2, PCDHGA12, JUN, SETBP1, SHROOM4, ADD2, GYG2, MSRB3, LCAT, ANO6, ARHGAP45, ENTPD4, GNG11, ELN, EDNRB, DHRS7B, BMP4, LTBP4, COL15A1, ZSWIM4, ANKRD29, SCG2, ANK2, CTHRC1, ACTG2, BACH1, PHLDB1, MXRA7, FOLR2, TRIM56, DOK4, HSPA12A, MARCKS, TCEAL2, JAM2, PRDM8, NTRK2, COL4A6, PEG3, PCDHGA8, SNRK, LIFR, TNFRSF13B, JAM3, CD24, CD248, PPP1R3B, DHRS3, HOXA5, STEAP1B, AEBP1, ADRB2, MYLK, GLDN, KRT15, NNMT, CYB5R3, RBP1, ADARB1, ZNF628, IGLL1, FAM124B, DNASE1L3, RBMS1, KRT7, CCDC102B, CCL28, ZDHHC2, SERHL2, HEPH, FZD4, NOVA1, CDHR2, FOXN3, EGFR, AHI1, CCN2, LTBP1, SELE, STAT5B, IER2, RRBP1, PDPN, ARHGAP28, UGT2B10, CD34, PCDHGC3, LPIN1, GULP1, RASGRP3, PELI2, FOSB, RBPMS2, SPON2, RARB, SIK1, ST6GAL1, GPRC5B, C1QTNF5, LAMA4, PZP, IFI16, VTCN1, CYP27A1, CPNE8, LAMB2, ESAM, BLID, KLF9, PDZRN4, STON1-GTF2A1L, MALL, SEMA5B, DCN, SPTBN1, VWCE, VIP, EFNB2, GLIPR2, TIMP4, GDPD5, ALDH2, FHL1, COPZ2, FCER1A, WASF3, ARL15, FGF2, CRISPLD2, HLA-E, GOLGA8O, BEND7, CX3CL1, AKT3, C3, TM4SF18, FAM13C, C1R, ADGRL3, MT1X, COL6A1, SMOC2, NFIB, HDAC4, AHR, FAT4, TMTC1, JAG1, MAOA, GJC3, EPHA3, LRRC8C, ADGRA2, DUSP1, FBXO31, SERPINE2, ITM2A, BICC1, ADGRF5, LTBP3, ATP1B2, CTSK, PPCDC, ACTA2, PLXDC2, HLF, KCNMB4, FKBP7, MYCBP2, SCN7A, RGS1, ZBTB16, PCDHGB2, GBP2, GSTM5, CXCL14, ADCYAP1, NID1, ATOH8, TNS1, PDLIM1, MYH10, DAAM2, PPM1F, EDN1, ARAP3, CCND2, PCDHGC5, CPZ, GYPC, FOXO1, ZMAT3, CD36, EHBP1, NAV3, NCOA7, CD200, GNG2, PABPC4L, NR3C1, PKD2, RNASE1, CYP1B1, FNBP1, SIRPA, AKAP13, RBP4, ZNF483, RCAN2, C11orf96, MCAM, GPR78, SSC5D, C1S, PDLIM3, MTURN, S100A4, CHRDL1, KLF4, AKR1C3, JCHAIN, OGN, DEFB109B, CPXM2, CLIC5, SPARCL1, GUCY1A1, RGCC, SCUBE3, WWTR1, PLAC9, SYNPO2, FXYD6, DKK3, TPM2, NIBAN1, IL11RA, DSEL, EBF1, SMAD6, ELF5, BMP6, CNRIP1, SKAP2, CLDND2, CCL3L1, TBX2, KLRG1, EHD2, CH25H, RCN3, TCIM, C1RL, KIT, SOS1, PTPRD, CKMT2, ABCA5, PPP1R16B, DUSP7, ADH1C, UGT2B7, TM4SF1, MXRA5, ABCC9, CCN1, HOXA10, GFOD1, ENPP2, H3-3B, LRRC32, KRT14, PRRX2, GOLIM4, SOX10, CDKN1A, GPD1, TIMP3, TGFBR2, CLDN5, NREP, TUBB6, GJA4, FAM89A, SCARF1, NACAD, CCDC82, CAVIN2, ADCY3, RERGL, CCL8, LYZ, CCDC8, PIM1, PGM5, PLTP, ETS2, TMEM43, HEG1, EDNRA, PCDHGB1, ADM, SEMA3G, FAT1, TPSAB1, SLPI, PCDHGB5, SYNM, UGT2B28, LPCAT2, C7, NES, FCRL2, SELP, RAB3IL1, AGPAT4, PIP4P2, FNDC1, TMTC2, POU2AF1, FBLN2, CTSG, ABLIM3, VAMP5, PTGFR, PLCL2, TSHZ2, CD99, MEOX1, SOX18, TENT5A, KLHL13, FOXC1, PPP2R1B, KCTD20, CCL3L3, ITGBL1, MYOM1, NR2F1, BIN1, FGF7, TCF4, PAPLN, MMP2, ACVRL1, MGAT3, CCDC80, THBS4, ANXA1, CD302, CNKSR3, TMT1A, YBX3, GJA1, MYO1B, TSPAN8, STOX2, LRRN1, C1orf115, PSAT1, AVPR1A, ZFPM2, PCDHGB4, CPE, CEMIP2, COL1A2, FSTL1, GHR, P2RY1, IL1R1, MAFA, VSTM4, NFIX, SLC28A3, MYO1D, LUZP1, SLFN5, PODN, GEM, KCTD12, PDE9A, IL32, IGFBP5, SAMD4B, PTPN14, CSRP2, SERPINH1, ANKRD30BL, MMD, BCL6B, LPL, IGFBP6, PCSK5, PECAM1, OSR2, TJP1, IL34, COL6A6, CEP68, MYZAP, PROM1, MCL1, MSN, S100A10, MFRP, POGLUT2, FBN1, RGL1, PCDHB5, CCN5, CLDN8, CCDC71L, ADCY4, MRC2, IFFO2, ABCA8, STX11, GRAP, PIK3IP1, CDCA7L, SPAAR, PCDHGC4, RFTN1, CCDC3, ZFP36L1, TNFRSF18, MMP3, EBF2, STOM, CYBRD1, YAP1, CXCL12, SCN4B, PDIA2, NOTCH1, PID1, CSPG4, GIMAP5, ADAMTS2, PPP1R3C, CORO1C, CNTN1, HSPB2, OPRPN, CREB5, PRKAA1, CBX6, ABLIM1, PCDHGA11, FBLN1, OR4C46, RARRES1, SLC26A3, HMGCS2, SERPINE1, LEPR, RBMS3, ACACB, CLMP, PTX3, DCD, ARHGAP23, ID4, MAMDC2, GABRE, PCDHGA6, MAP4K4, MME, RDX, CNKSR2, MEDAG, SPSB1, PROX1, BOC, AOX1, CSF2RB, NDRG1, SOX2, GLG1, LOX, CDC42EP3, EMP1, PCDHGA2, PRICKLE1, STAC2, ITM2C, CYYR1, OAF, PLIN1, ZNF521, RNF122, CSRP1, TNNT3, CXCL2, AQP7, FRZB, RECK, RARRES2, RDH5, SFRP1, ZNF462, TRIB2, FNDC3B, AKR1C1, BAMBI, PALMD, TLL1, MSRA, SPRY2, SESN3, HOXA9, FAM180B, HYCC1, PDP1, BHLHE22, TCN1, PRODH, HIVEP2, FBLN5, KLF2, A2M, MEOX2, CDC14B, IGFBP7, DPT, NAALADL2, CALD1, CYP26B1, CITED2, SORBS1, IGF1, EPB41L2, IL6R, SRGN, FHOD3, SNCAIP, TMOD1, MFAP5, COL14A1, ACSL4, RASSF9, GPNMB, ADGRA3, HRCT1, NFIC, SGCE, CDC42EP5, VMP1, TNNI2, GPX3, ETS1, AQP1, PPP1R14A, EPAS1, SCARA5, CERS1, PDK4, KLF12, PPP1R15A, MTUS1, GZMK, ASPA, RUNX1T1, KLF5, ABCA9, NECAB1, GOLGA8Q, SVEP1, RYR3, KCNMA1, SOSTDC1, NFIL3, TPSB2, CPXM1, CBX7, PM20D2, PLEKHH2, PURA, OR2A4, FBLN7, COL5A2, JUNB, CAV2, SLC16A1, MYH11, LTB, RPS6KA2, PPP3CC, MAP1B, TMOD2, PTGER4, OMD, CRYAB, CCL13, CD247, PTN, SPON1, PIGR, TUBB2A, PKIA, EBF3, GOLGA8H, CILP, LTBP2, VCAM1, CAMKV, PCDHGA5, HMCN1, RND3, TSPAN7, PELI1, STON1, PREX2, MYC, ECRG4, TFPI, GOLGA8T, KHDRBS3, EDIL3, GOLGA8J, GSN, TACC1, AKR1C4, BACE2, ALDH1A1, TREX2, RCAN1, PPARGC1A, CDH5, CACNA2D1, CLEC14A, LHFPL6, TAB1, IL17D, SRPX, BRDT, COL16A1, DAB2, STARD8, SOCS2, SCN2A, LAMB1, NPTX2, PCK1, G0S2, TRIM2, TNS2, CCL19, FLRT2, KRT5, STARD9, TLE4, CPVL, LDHB, CDH6, C1QTNF1, HS3ST3A1, MAP3K5, ACKR3, IL13, ROPN1B, GAS1, PI3, ANXA3, IL33, KIRREL1, GPR4, TRPC1, MYL9, PLCG2, ADAMTS3, PPARG, RHOQ, ISLR, TMEM245, S1PR1, EGR1, SVIL, WNT11, ARRDC3, EPS8, PLEKHM1, NRIP2, KCNJ2, NCALD, NT5E, LUM, SLIT2, NAP1L3, SHE, FABP4, LBH, HTRA1, TMEM178A, NDRG4, NRP1, CEP112, HDC, LIMS2, ADGRL4, PTGDS, ZNF366, ECSCR
Column: mmc7.xlsx-DUGs-up_in_dormant_from_Table_S1_Selli_et_al

Genes (1031): ACTN1, CNKSR3, LARP6, RDX, PCDHGA6, GZMK, NAALADL1, BIN1, TUBB2A, ACSL4, POU2AF1, NDN, CKMT2, JAG1, GIMAP1-GIMAP5, HRCT1, TSHZ2, FBXO31, PABPC4L, TENT5A, NUAK1, KIT, CRIM1, CDHR2, PPCDC, PCDHGB6, RASIP1, CLDN11, IRAK3, SPARCL1, GNG12, RPS6KA2, CTHRC1, CCN2, PGM5, FBLN2, UTRN, HOXA10, CSPG4, RCAN1, PLPP1, CUTC, IL13, PTPN14, ALDH1A3, SPAAR, DPP4, APBA1, ITGBL1, SLC26A3, BIVM, BCL6B, FABP5, PDP1, STOM, TNFRSF18, STX11, MAP4K4, NT5E, EXOC6, OLFML3, CPA3, WNT11, SPON1, KRT17, ESAM, ARL4A, ADD3, PM20D2, ZNF385D, CPS1, VCAM1, ENG, COL6A2, ECSCR, RASSF9, IGFBP3, CD248, THY1, ADGRL2, ADAMTS3, ABCA6, SORBS1, TEF, CEP112, LRIG3, CEP68, PSAT1, LEPR, GAS7, C2CD4B, QKI, TCEAL9, CAVIN3, NDNF, WIPF1, SHROOM4, STOX2, AK5, SVIL, GOLGA8J, PDIA2, SESN3, CCL13, GPD1, KHDRBS3, PPP1R14A, MXRA5, BTG1, STAT5B, PCDHGA2, ZNF106, NFIX, LHX6, CTSG, FXYD6, TBX2, DIAPH2, AOX1, CDCA7L, SH3D19, THRB, BMP6, RFTN2, NAV3, TEK, SKAP2, DAB2, MCTP1, DHRS7B, GPRC5B, BHLHE22, SOX18, KLF9, CAVIN2, MMD, TNNI2, FAXDC2, DPYSL2, OR2A4, SYNE3, VIM, NAP1L3, SCN7A, GOLGA8Q, PPIC, DSEL, ADGRL4, MMP2, MAP3K5, ADCY3, CCL28, FGF7, RNF122, ZNF503, LYVE1, PALM2AKAP2, FDCSP, PDGFRL, TSPAN7, NECTIN3, PCDHGB7, RAPGEF3, SEMA6A, ETS2, AKR1C2, CPXM2, ICAM2, PLEKHS1, KCNRG, AHI1, GLDN, VIP, SPSB1, OLFML1, FAM171A1, GLIPR2, THBS2, NFIC, SHE, TMEM43, TRPC1, HYCC1, TMEM130, PRDM8, AKAP12, ZFPM2, BPIFB2, NOTCH3, FILIP1L, PCDHGA5, AGPAT4, TIMP2, SLC28A3, IFI16, SCARF1, COL3A1, POGLUT3, C1S, PDE9A, PPM1F, FGF9, KCNT2, ARHGEF10, IGSF23, FGL2, ZNF628, GAS1, CHRDL1, CALD1, LPAR1, TLE4, TCF4, SORBS3, MEDAG, MTUS1, PTGER4, GXYLT2, PCDHGA1, PLEKHF1, PTGER3, OPRPN, MYH10, GPX3, STARD8, FCER1A, COL6A3, PZP, TNFRSF1A, ADARB1, MSRB3, PCDHGA12, TRARG1, CYYR1, FLNC, KIRREL1, LY75-CD302, PPARG, IL6R, GNG2, PROS1, IL34, DPYSL3, ECRG4, NDP, MT1X, ARHGAP23, IGF2, PHLDB1, GNAI1, FBN1, FNDC1, KRT5, ABLIM1, ADM, FGF13, PAPLN, MEF2C, PDZRN3, THRSP, PCDHGA9, PPP3CC, ECM2, KDM7A, C11orf96, ITGA8, GNAI2, NAMPT, ZFP36L2, CYBRD1, FERMT2, BMP4, ARHGEF15, SOD2, KCNJ2, KCNMB4, ARID5B, PCOLCE2, MYH3, NABP1, ABLIM3, MYO1B, COL6A1, AHR, FGFBP1, HMCN1, PYHIN1, PDZRN4, ADGRF5, SNTB2, RBP4, CDC42EP3, FBLN5, HHEX, GAS6, GRK5, IGF2BP2, CPVL, EPYC, PTPRG, CLDND2, HIVEP2, FOXC1, ARAP3, ISLR, HLF, ADAMTS9, MFRP, NRP1, LBH, ATP8B2, VWCE, ACSL5, TNFRSF13B, ZNF521, RDH5, SOS1, CLEC14A, GDPD5, PLEKHG1, TNFRSF1B, CAV1, SLFN11, ADAMTS5, SOCS3, CAMKV, EFEMP1, TRIM56, SMAD6, EDNRB, ANTXR2, PCDHGB1, GUCY1A1, PIP4P2, HAND2, CRISPLD2, ZFP36L1, TNS2, CCL2, EDNRA, RGS16, TCEAL7, BACH1, ZNF827, GAPDH, LPIN1, SEMA3G, EDIL3, ABCA9, UACA, NOVA1, NFIB, SLFN5, HSPB2, NREP, ITM2C, GFOD1, SOCS2, RBP1, IL11RA, NID1, GHR, PODN, EPS8, IGDCC4, PDGFRB, RFTN1, SETBP1, NR4A2, GPAT3, MGAT3, ENPP2, MBD6, NFIA, SCARA5, GNG11, FAM13C, PECAM1, PRNP, MAP1B, SYT11, LIMCH1, DOCK9, CD247, SGK1, SLC2A5, VMP1, RHOU, CCDC69, LTBP3, DAAM2, NNMT, RPRML, KCTD20, KLHL24, SSC5D, SMOC2, ELF5, CLDN8, CSRP2, RORB, ST6GAL1, FST, EGFR, LPL, ROBO1, NFIL3, SMCO4, SGCE, NCAM1, SCN2A, CYP7B1, TUBB6, PDLIM1, CHI3L1, RNF150, RNASE1, GULP1, SH3PXD2A, COL5A1, TGFBR3, ABCA5, HLA-E, PRKD3, CDKN1A, NEXN, TM4SF1, SLIT2, C1QTNF1, GGT5, BLID, RBPMS2, TMEM245, FOLR2, PLPP3, PIP5K1B, AKR1C4, BEND6, MALL, ANGPTL2, CSRNP1, ASPA, PDGFRA, CDH2, DCN, SERPINE1, GPAM, TCEAL2, MEIS2, SRPX, LAMB2, PRICKLE1, MOCS1, ACKR3, DCD, CCDC80, NIBAN1, GPR78, SAV1, CPNE8, NR3C1, PDPN, PARM1, PKD2, CD200, NBL1, SPRY1, NES, CLCA2, CCDC8, COL5A2, MEOX2, PLIN1, HDAC4, C1RL, COL17A1, SNCAIP, ZNF483, SPRY2, ETS1, FRZB, PURA, PELI2, CBX6, C1orf115, TIMP4, RRBP1, GLYAT, PARVA, MATN2, EFNB2, PLEKHA2, YAP1, MME, ADAMTS2, ZCCHC24, RELN, GBP2, LDHB, C1QTNF5, SSX1, GOLIM4, MYCT1, CHST2, CPXM1, CD99, G0S2, PLCL2, CXCL14, GSTP1, ENPEP, HS3ST3A1, TMEM178A, ADCYAP1, PAMR1, FAM43A, ANK2, ARHGAP45, KLF12, RARRES2, CREB3L3, GJA4, CLIC4, HEPH, POGLUT2, C1R, MXRA7, CACNA2D1, STON1-GTF2A1L, CCDC82, GADD45B, LOXL4, ITGA6, PEG3, CCND2, ABCG2, CITED2, IFFO2, RNF144A, CTSK, FHL5, IL32, TRIB2, SLC16A1, FBLN1, LUZP1, ACSL1, TACC1, CALCRL, CD19, HAUS7, TPSB2, VCAN, SEMA3A, FOXN3, LAMA4, CIDEC, OSR2, PCDHB5, CDO1, IER2, JAK1, PPP1R12B, SOX2, CSRP1, MSN, PLIN4, ELN, SNRK, NAALADL2, MGARP, AEBP1, ALDH2, PCDHGC4, STEAP1B, ABCC9, SOX10, CNN2, SERPINF1, FAM149A, EPB41L2, ANKRD29, FNDC3B, A2M, PLCXD3, NOTCH1, MYL9, CALB2, CEBPD, EMP1, RARB, PID1, PCDHGB5, CACNA2D3, PCDH18, UGT2B7, TMEM119, PELI1, UBE2E2, ANGPT2, ARRDC4, PIK3IP1, TLL1, TRIM38, SNAI2, GRAMD2B, RBMS3, CYB5R3, SLC41A2, RECK, PCDHGC5, BICC1, EPHA3, STN1, CASQ2, GIPC2, ASPN, MYZAP, OTUD1, NECAB1, ZNF35, CNKSR2, TGFB1I1, TAT, DEPP1, STEAP4, CCL3L3, FREM1, DOCK11, DUSP6, DDR2, FZD7, EPAS1, PLXDC2, GUCY1A2, SRGN, FMOD, SPTBN1, CDH6, PTPRD, RGL1, SIRPA, DNM3, MTURN, PLEKHM1, GSTM5, PIM1, OAF, PI3, VSTM4, KCNMA1, PPP1R16B, ENTPD4, AKAP13, COL16A1, RUNX1T1, ADGRL3, SPON2, SLPI, KLHL13, DST, OMD, CYP27A1, ITGA9, PCDHGB2, SCN4B, HOXA9, SYNE1, COL14A1, DNASE1L3, RYR3, PLTP, TSPAN4, PRKAA1, OLFM4, PCDHGA7, HABP4, SH3PXD2B, CAVIN1, TMOD2, RUSC2, TMTC1, ABCA8, THBS4, RGCC, LPCAT2, COL9A2, CCDC71L, FSTL1, CFH, JAM3, MCAM, LCAT, ITGA1, TJP1, MYLK, PPP1R15A, MYO18A, CCN5, KCNAB1, PDLIM3, DHRS3, CLU, TMTC2, MYCBP2, ADCY4, EBF1, PPP1R1A, UGT2B28, PCDHGB4, ANKRD30BL, CNN3, STAMBPL1, STON1, PDE1A, ALPL, EPS15, DIPK1C, SECISBP2L, FKBP7, FAM90A10, KLF5, IGFBP5, TMOD1, BEND7, CAMK2N1, ZEB2, TENM2, AVPR1A, CDC42BPA, COL1A1, SAMD4B, ATP1B2, GARRE1, GOLGA8H, EHD2, TREX2, CYP1B1, NPTX2, NSG1, DACT3, CX3CL1, NCOA7, PDGFD, INTS6L, COPZ2, MAMDC2, HEG1, LTBP2, FHOD3, MAFB, OR4C46, LIMA1, TAGLN, PCDHGA8, LAMA2, CLIC5, PLAC9, GUCY1B1, CA4, ARRDC3, MYO1D, HERC2, BOC, PCDHGA3, NXN, SPINK8, ARHGAP28, LHFPL6, MAP1A, PRRX2, AASS, PPP2R1B, ACVRL1, ADRB2, MAFA, KLRG1, DKK3, FLRT2, FBLN7, CLMP, FLI1, PCSK5, EBF2, SERHL2, SVEP1, HBEGF, ABI3BP, WASF3, TIMP3, TSC22D3, ARL15, IGFBP7, UGT2B10, TFPI, KIF1C, LUM, MID1, TAB1, FGF2, LRRC8C, CBX7, GPR146, SCG2, FAM180B, NR2F1, ADGRA2, TPSD1, CDH5, PLA2G2A, EBF3, COL1A2, AKR1C3, CNRIP1, FYN, CCDC178, CSF2RB, ANKS6, SELENOP, PCDHGA11, GYG2, CYP4Z1, RARRES1, RCN3, TXNIP, BACE2, COL4A6, EGFLAM, PLS3, CDC42EP5, NDRG2, KLF8, MRAS, STARD9, SEMA3D, WWTR1, RHOQ, CES1, ALDOC, SKI, TUBB2B, GABRE, CCDC102B, LRRN1, RNF125, PPARGC1A, TWIST1, IL17D, CORO1C, SERPINH1, PDGFA, GLG1, MCL1, TRIM2, RASA3, TPM2, PCDHGA4, EHBP1, P2RY1, SERPING1, NRIP2, CEMIP2, PEAK1, CD24, LONRF1, ITIH5, TSPAN8, KCTD12, RAB3IL1, GPR4, FAT1, DOK4, RBMS1, ADD2, HOXA5, NDRG4, PREX2, CPZ, SELE, AKR1C1, GOLGA8T, RASGRP3, RHOJ, ACTA2, CH25H, YBX3, LIX1L, FNBP1, PCDHGC3, DEFB109B, MITF, LRRC32, NACAD, IGFBP6, PPP1R3B, ZMAT3, SLC25A37, PAM, RNF217, PLEKHH2, PCDHGB3, SYNPO2, ASGR1, TM4SF18, LTBP1, PXDC1, PRKD1, ZBTB20, MRC2, FAT4, ROPN1B, FOXO1, SYDE1, AKT3, MN1, RBP7, COMP, NCALD, SASH1, STAC2, ANXA1, S100A4, KRT7, CYP26B1, SOSTDC1, ANO6, COL6A6, APLNR, CDC14B, TMT1A, ADGRA3, TGFBR2, ROPN1, FGFR1, NR2F2, MPZL2, CERS1, GJC3, PTGDS, TPSAB1, SEMA5B, MSRA, A1CF, CREB5, ATOH8, ADAMTS1, CBR1, CPE, TRAF4, TMEM47, RCAN2, SERPINE2, GOLGA8O, PRODH, NRN1, BNC2, C3, BMPER, CPED1, RND3, DUSP7, SSPN, CCDC3, GJA1, PLSCR4, GRAP, LOX, MYC, AQP7, KRT15, CD302, KCNC3, FAM89A, INS-IGF2, CCL3L1, SFRP2, SLIT3, COL15A1, PPP1R3C, VASN, GYPC, H3-3B, TNS1, HMGCS2, NDEL1, FOXN2, DMD, XG, RRAGD, ZSWIM4, PTPRB, ALDH1A1, ISL1, MMP3, PROX1, LAMB1, LIMS2, TSHZ3, CAV2, ARHGAP10, SCUBE3, NDRG1, ARHGAP31, COLEC12, FAM124B, ZBTB16, MARCKS, S100A10, PALMD, KLF11, GPNMB, ADH1C, TF, PRRX1, INPP1, GIMAP4, MFAP5, COX7A1, ZNF366, HTRA1, C1QTNF7, NTN4, VAMP5, PTGFR, OR2A7, HSPA12A, LTBP4, MAP3K20, FGD5, ZDHHC2, PCK1
Column: mmc7.xlsx-DUGs-DUGs_uniquely_up_in_dormant_but_not_in_resistant; mmc7.xlsx-DUGs_Creb1_targets-DUGs; mmc7.xlsx-DUGs_ESR1_targets-DUGs; mmc7.xlsx-DUGs_E2F1_targets-DUGs

Paper: PMC13138062
